Paper: PMC9996442
Gene lists read by software from the paper's tables and supplementary files (Rummagene). Names were converted to human gene symbols, whatever the organism studied; row order is not kept.

Column: main.nxml--Gene
Caption: by Tsingke Biotechnology (Beijing, China), and the sequences (5′ to 3’) are shown in **Table 1**  Primers sequences used for qRT-PCRGAPDHSDF-1VEGFTie2RUNX2ALPOCNOPN
Genes (5): BGLAP, GAPDH, RUNX2, SPP1, VEGFA
